Paper: PMC9391397 (part 4 of 10)
Gene lists read by software from the paper's tables and supplementary files (Rummagene). Names were converted to human gene symbols, whatever the organism studied; row order is not kept.

Column: 41536_2022_237_MOESM15_ESM.xlsx-Neural_progenitors-gene
Caption: of the mesenchymal cells in our kidney organoids, we performed unsupervised subclustering of the 574**8**  Supplementary data 8
Genes (470): CNTNAP3B, ZNF385A, PSAP, DACH1, COL2A1, XXYLT1, CHMP2A, SLC22A17, PCSK1N, CYRIB, ASS1, FZD3, YWHAQ, MRPL57, GULP1, PCNA, SPCS2, PSAT1, GTF2F2, GABRA5, RDX, HINT1, NTM, FGFR3, SPARCL1, LY6H, PLEKHA5, SOBP, RDH10, SOX2, COMTD1, DNALI1, SMOC1, MSX2, MLLT1, AGTRAP, PKM, RARRES2, SLC75A1, KCNQ2, CDH6, LGALS3BP, ATP2B4, DCC, PRTG, LRRC4, MATN4, TRIM2, SALL1, FYN, LIX1, ITSN1, TFAP2A, HOXD10, IGFBP2, OAF, CDC42EP3, PRDX2, SASH1, CUTA, MAP6, CNTNAP2, CSRNP3, FAM107A, RSPO3, HOXC9, ID3, THSD4, SOX6, PAX3, RALGPS2, BTBD17, SPATA6, CYP1B1, PI15, LRATD1, NAV2, RUNX2, YWHAE, CTSD, UBL3, GABRB3, DPYSL2, POLD2, PRR7, CTSH, GPC4, DNPH1, DHX40, HOXA6, NDUFS3, S100B, TUBB2A, SAMD11, RND2, APLP1, RNF144B, SLC16A9, MACROH2A1, PERP, MSX1, LSAMP, ARL6IP5, COQ9, TPGS2, CCND1, CD24, PALM, LSM4, RCN2, SLC25A13, BOC, DUSP6, ATP5MF, LAGE3, RHBDD2, DPCD, CCDC136, ARSG, SLIT2, SH3BP4, NDUFA11, HHIP, CASZ1, GAS1, CAPS, CPVL, COMMD9, ID1, MT-CYB, APLP2, NICOL1, PON2, FAM181B, WDR54, CHPT1, GGH, CRB2, CETN2, LRRC75A, ANK2, CRIP2, RNASEH2C, ASPNAT, LEF1, RERE, MAP2K5, NHERF1, ZNRF3, ACAT2, PHYHIPL, TRIM8, MSI1, CHLSN, NCKAP5, MLEC, ANXA2, BAALC, JAKMIP2, HOXA11, CLEC18B, CCDC160, WLS, FABP7, SOX9, NDUFC2, CYBA, RFX3, MRPS6, ZIC5, GPC3, EFHC1, PARP1, MYO10, DNER, COL4A5, EMP2, PHKB, MCUB, UQCR10, NETO2, GAP43, WNK2, HOXD11, COX7A2L, ODC1, LRATD2, ID4, HLA-A, LYPD1, RAB3C, GET3, EZR, GOLM1, DIPK1B, ZNF608, BICC1, WNT10B, COTL1, HOXC10, NTRK3, CXADR, CPNE2, GOLIM4, PGAM2, ID2, CTXN1, MAF, SLC1A3, PTTG1IP, FAM229B, DKK1, NOG, TUSC3, SIL1, ZEB1, CCS, HOXA10, PUF60, MAP2, RAMP1, QKI, TIMM8B, GLIS3, NAP1L1, MORN2, EFNB2, PGM2, TKTL1, LMX1A, NAT14, PPM1L, BMP7, ARL3, VIPR2, SESN3, CECR2, DYNC2I2, COL4A6, APCDD1, CADPS, MAD2L2, TMEM123, TUBA1A, ATP6AP1, VPS35, SRSF5, TMEM158, CARHSP1, PHGDH, FGFBP3, HMGA1, NASP, UQCC2, PEG10, CHCHD5, CADM1, NELL2, PROM1, FAM171A2, SEMA6A, METRN, ZNF503, MT-ATP6, FEN1, AKR7A2, GDF7, CEMIP2, JAM2, ELN, SULF2, NDUFS8, CLU, TRAPPC6A, COL9A2, DDR1, FLNC, TCTN1, ADAMTS3, ATP1A2, PLCG2, CHD7, TMTC4, POLR2L, OCIAD2, MLLT3, SDK2, TBC1D1, PLTP, STEAP1, FAM161A, TCEAL2, NLRP1, KCTD1, EMC10, TSTD1, GYPC, PREX1, WNT4, EFNB3, WSCD2, ADGRV1, PELI2, MAL, PRNP, CALM2, JAM3, TLE4, LIFR, PHPT1, ELOB, COL9A3, IFT57, SRP14, FAT3, SAT1, LRRTM1, STEAP2, BEX1, CCDC80, PPP1R17, UGP2, CST3, PTPRZ1, PENK, LRPAP1, RIPPLY3, TUBB2B, PXMP2, POLR2G, ARPP19, PLEC, IFT22, TSPAN3, GNB2, B3GLCT, SNRPN, DMD, PIERCE1, RFX4, ISYNA1, BMPR1B, DTX4, AFF3, HOXA3, TMEM47, SCRN1, ALDH1A2, EMP1, RAB38, MACROH2A2, CLSTN1, MCM7, JADE1, HOXA9, C1QL1, HSBP1, METRNL, DEK, CACNG8, MT-CO3, ZFHX4, SRGAP3, ECI1, AP1S2, SLC17A8, KIF21A, ATP1B1, NTRK2, PAM, BEX2, CNIH2, LPL, ZIC2, ECRG4, TYMS, NOVA2, TMEM106C, ARL4C, LRRC3B, NKAIN3, GINS2, MPPED2, OTULINL, POLR2I, CHL1, TSPAN18, HMGN2, SEMA3C, CTSL, FJX1, CRIP1, PCBD1, TCEAL3, PCDH8, GJA1, DKK3, TPBG, KLHDC8B, ATP1B3, VAT1, RRAGD, NSMF, EDNRB, TRMT9B, PTOV1, IFITM1, PLPPR3, PPDPF, TTC3, KIAA1958, ARGLU1, NDUFS6, TM7SF2, PBX1, POMC, CDON, VEZF1, FRMD3, CXXC5, TSPAN2, NFIA, NOVA1, FGFR2, GPM6B, DCLK1, CANX, HES6, SLIT1, GREM1, BRINP1, CKB, FMNL2, HS6ST1, PDLIM4, TCF12, IRF2BPL, CYB5D2, PSIP1, ZNF423, PTN, TTYH1, WNT3A, DYNLT2B, THTPA, EFCC1, DTNA, STK33, AIG1, POU3F2, WNT3, DALRD3, FEZ1, AK1, MAP1B, GDAP1, TPPP3, LRRN2, SEMA6D, SLC44A1, NECAB2, GDF10, NKD1, IFI27L2, ADCY2, PRCP, MEST, BCL2, FXYD6, PEA15

Column: 41536_2022_237_MOESM15_ESM.xlsx-Neuron-like_cells-gene
Caption: of the mesenchymal cells in our kidney organoids, we performed unsupervised subclustering of the 574**8**  Supplementary data 8
Genes (537): AKR1C2, ATP6V0E2, THSD7A, RAB3C, ZKSCAN1, STX1A, CELF4, RIMS3, PSMD8, LPAR2, AFDN, RND3, FAM241B, RGMB, NPTX2, RAB39B, KLHL1, DPYSL5, TUBB, APBA1, TBC1D14, ANK2, SREBF1, GNAO1, CHGB, PGAM2, TMEM170B, NYAP1, ARG2, RBFOX1, PTPRN, RHOU, RALGPS1, TMEM169, ARK2C, SHD, SNRPN, NPPA, TMEM163, SNCA, POU4F1, FASN, NACAD, GDPD1, CARMIL2, CELSR2, COX7A2, APBB3, ZNF738, CCER2, CAMKV, CAMK2N2, ST18, CRIP2, HOXD11, LHX9, DDA1, FDFT1, EVL, ONECUT2, CLEC18A, AP3B2, GNG4, CELF3, BCL11B, STMN3, APC2, PAPPA, PARD6A, KLHDC8A, CEP15, WDR47, SRCIN1, EIF4G2, APBA2, TRIM36, TSPAN11, ELAVL3, ASIC1, ZNF253, YWHAQ, DIRAS1, TERF2IP, AKT3, CBFA2T3, CPEB2, DDX3X, SLC22A17, B3GAT1, MYT1L, KALRN, YWHAE, HMGCR, REEP2, PAFAH1B1, PODXL2, MAP2, RAB3D, PPP1R14B, HSPA12A, STMN4, ASCL1, FNDC5, FGD4, EFS, PALM, CADPS, GADD45G, GABRB3, KIF5A, NDRG4, WWC1, RND2, SLIT1, RBM24, INA, ST6GALNAC5, SSTR2, COX4I1, IGSF9, GNG3, NEFM, NCAM1, PPME1, CEND1, CNOT7, TOX2, JPT1, TLCD3B, NOVA1, PHF21B, STMN1, TOX3, ACAT2, NCAN, TLX3, ADD2, TSPAN7, MMP15, SAMD11, BCDIN3D, CKB, SNCG, KCNK12, CACNA1A, ODC1, MDGA1, TSPAN18, SRP14, RTN2, NIPSNAP1, CDH7, BRSK2, CLTB, ELAVL4, H2AC25, TMSB15A, MYO5A, BEX1, PPM1E, SOX11, ANK3, TUBB2B, GDI1, CBLN1, CHN1, PPP1R14C, FRMD3, BCL7A, ZNF852, MSMO1, ACTL6B, ENO2, CACNG4, NRCAM, RPS6KA2, ARHGAP21, SCAMP5, CELSR3, HSBP1, FSD1, EYA2, CECR2, SCN3A, VAT1, EFNA3, OCIAD2, DYNC1H1, ENC1, MYEF2, TPD52, SYP, PAK5, LHX2, DPYSL3, SEC11C, DCLK1, AFAP1, DUSP8, ZNF428, DISP3, ERBB4, PPP1R1A, ACOT7, SEMA6A, CD200, TMEM59L, PTBP2, PSAP, CACNA2D1, TMSB4X, NKAIN4, BTBD17, FEZ1, BASP1, ACAP3, KLHL23, SYT4, FBLL1, FSD1L, SEMA6C, ARHGDIG, MAPK8IP1, TRIM2, ASTN2, DYNLRB1, NEUROD4, PRKAR2B, MAPK8, DCX, ARFGEF3, RAPGEF5, SLC38A1, STARD3NL, TACC2, TBCB, CRMP1, NKAIN1, GDAP1, NSG2, PLEKHA7, SBK1, TSPAN5, CD151, CENPV, MAP6, DRAXIN, MAB21L1, DNMT3B, ADCYAP1, CCDC152, CD24, ZNF439, ACTC1, AKAP6, SYT14, TMSB10, NUDT12, ZFP37, JUND, H1-10, PLPPR3, PKIA, TUBB3, SMARCA4, RTN1, EPS8L1, MFNG, AGAP1, PEBP1, SCRT1, AGAP3, CSDE1, POU2F2, XPR1, ARL4C, CALM2, SHF, MXRA7, DNER, SREBF2, PTPRF, SRRM3, ELAVL2, ATP6V0B, CAMSAP1, ZEB1, TM7SF2, TRUB1, P2RX3, KLF7, ADCY1, FOXN2, RAB6B, PRKCZ, ETFB, ATXN7L3B, ATL1, RTN4, CDKN1C, ZBTB20, HMGCS1, MATCAP1, LZTS1, LMBR1L, MYT1, PHC2, FXYD7, FNBP1L, MLLT11, KCNQ2, LRRN3, CTNND2, DPYSL2, RPAIN, RTN4RL2, RBFOX3, ADGRG1, SERP2, PCBP4, MAP1B, CHRNA3, NCBP2, AJAP1, MT-CO2, KCNN1, VAV2, CTNNA2, LMO2, H3-3B, HOXC10, ASPNAT, GNG2, MT-CYB, TRNAU1AP, CHST8, PPP1R17, APC, DDX5, PCSK4, RAB33A, YWHAZ, SYT1, CTXN1, NECTIN1, NMNAT2, AKR1C1, CALM1, POU3F1, KIF21A, PLXNA4, CCDC112, HSD11B2, ANKS1B, STMN2, PGM2L1, ASRGL1, EBF3, ST8SIA2, PRR36, CDK5R1, WSCD1, ST3GAL5, RIMS2, PTMS, KIDINS220, CARHSP1, MANEAL, PCSK1N, NRXN1, GTF2I, RHBDL3, TMEM198, RAB3A, HOXA10, CADM4, ISL1, RUNDC3A, NFASC, KLHL35, CNIH2, SPOCK2, ARGLU1, ARL4D, GRIN2D, H3-3A, HES6, DCC, NICOL1, POU3F2, ASNS, JPH4, ZNF540, SPSB3, AMER2, RBX1, IGFBP2, SMPD3, GSDME, SPOCK1, APLP1, LGALS2, MYCL, ATAT1, IGFBPL1, EZR, AGO1, OLFM1, PRMT1, FAXC, ATP1B1, REM2, TAGLN3, GALNT14, OPTN, CIAPIN1, HECW1, TMOD2, PDE4B, ATP6V1G1, SLC1A2, VSTM2L, NHLH2, C1QL4, MT-ATP6, PRDX2, CCND1, DNAJB5, C14orf132, LIN7A, RASGEF1B, GPC2, UCHL1, TUBB4A, PRRC2B, TTLL7, NPHS2, UNCX, SOX4, NSG1, VPS9D1, CCNI, CCNDBP1, L1CAM, CEP170, GPM6A, DDAH2, PTPRS, CLDN3, MARCKS, SRRM4, TMTC4, SYT11, SLC44A3, TMEFF1, NEFL, NOS1AP, ATP6V1G2, DLL3, LRFN1, ARHGAP33, CHGA, DUSP26, KIF1A, KLC1, PELI2, RTN3, DENND6B, FYN, NDST4, TUBB2A, EPB41L3, SORBS2, NHLH1, LBH, GAP43, DPF1, SESTD1, DYNLL2, GSK3B, SLC2A6, CAMK2N1, GDAP1L1, NALF1, LMO1, SLC4A8, MRPL20, CTIF, EEF1A2, SCD, CASTOR2, SPTBN2, IQSEC3, SRGAP3, JAKMIP2, RAPGEF6, PPP1R9A, CNTN2, DBNDD1, ATCAY, ENAH, CHD7, DCLK2, WDR54, BAALC, TUBA1A, TAC1, TFAP2A, PAK3, MT-ND5, RPRM, KIF21B, DAAM1, GMIP, PCSK2, DPYSL4, CRABP1, PID1, MARCKSL1, PRPH, ZFHX2, RUFY3, PRMT8, DYNLT1, SCG5, VBP1, INSM1, NRN1, NOVA2, KIF5C, UBE2QL1, CXADR, SEZ6L2, FAIM2, PAFAH1B3, RPS6KL1, SCG3

Column: 41536_2022_237_MOESM15_ESM.xlsx-Melanocyte-like_cells-gene
Caption: of the mesenchymal cells in our kidney organoids, we performed unsupervised subclustering of the 574**8**  Supplementary data 8
Genes (254): BCHE, SOCS7, TTLL4, PHACTR3, TEAD1, RPL36, RCC2, FABP7, SNRNP70, RPL18A, GNG2, UBA52, TRMT9B, HOXB9, SASH1, CYBA, SOX10, RPL28, MT-ATP6, TFAP2B, RPL35A, BCAN, SAP30, RENBP, STOML2, GPR143, CMTM5, PIP4K2A, SOX8, MIA, DMD, PRAG1, RPS15A, RPL35, UBB, PAX3, BLOC1S1, CDH19, PDLIM4, EEF1D, DNPH1, RPS4X, PTPRZ1, HIGD2A, WNK2, PHACTR1, HMCN1, BBLN, PMEL, EEF1A1, RPL12, RPS11, EDNRB, EIF3K, PCBP4, LMO4, CRYL1, EEF2, QKI, AATF, RPS27A, ITGB5, FIGN, HMGA1, LDHB, RPS10, DCXR, MITF, RPS12, BPHL, RPS3, SYNGR1, ID2, HSPA1A, SHC4, TTYH1, QPRT, ZNF276, UBC, GBP4, PPP2R2B, RPSA, KIT, TSN, PLP1, FMN1, BACE2, MT-CO2, RPL32, COX5A, NICOL1, RPAIN, CD44, PRELP, GPR17, MYLIP, OLFML2A, RPLP1, RPLP0, ETS1, HSP90AA1, ESRP1, TUBB2B, TKT, FAM181B, NDUFAF8, C17orf67, TMEM147, MFSD12, TOMM7, LRPAP1, STMN1, AGPAT4, QPCT, SOX9, HSP90AB1, ATP1A2, EPM2A, SCRG1, MMP17, ACOX1, AKR1C1, TSPO, GFRA1, FSCN1, IFI44L, RACK1, MT-CYB, SEC11C, PODXL, PSMD4, STX7, SOX2, PCSK2, RPL6, PRR7, HSPH1, PARVB, RPS9, RPL5, DNAJB1, S100B, APLNR, RPS14, RPL18, RPL19, MEF2C, RPL11, LMNA, PPP1R1A, APRT, BZW2, EIF3L, ERBB3, RPS8, RPL13A, MIMS2, RPS2, NOP53, FOXD3, SCAND1, LSM7, PGLS, NSG1, MPZ, ATF7IP, ACTC1, RPL13, RPS15, MATN4, ANK2, IFI27L2, TUBA1A, GYPC, RIMS2, DPP7, SORCS1, SIRPA, COX4I1, SLC3A2, TMEM215, FTL, BTG1, HMGN3, HADHA, NOSIP, ARL6IP5, CHCHD6, ARSL, DTD1, L1TD1, BSG, GPNMB, UFC1, DLX5, CLN3, FUNDC2, FEZ1, RPL36A, RPL27A, SLPI, MLANA, RPS5, PHB1, TSPAN8, MCTS1, DECR1, RPS7, COL11A2, EXOSC4, APOE, IER5, H3-3A, TFAP2A, AP1S2, SOX5, RPS19, IGFBP2, PREX1, NDUFA13, MYO10, GAS7, PUF60, AIF1L, PFDN5, RPS28, NDST1, RPL41, S100A10, RPL3, RPL7A, RPL29, TLE1, PCSK6, RABAC1, SLC25A6, PEBP1, RAP2B, POLR2F, LSAMP, RPL10, WDR83OS, ENPEP, MMP24OS, TFAP2C, LNP1, METRN, CEP15, VPS8, SLC35F1, HSPA8, DNAJA4, CLDN4, PRMT1

Column: 41536_2022_237_MOESM14_ESM.xlsx-Heatmap_top20_genes_pod-epi-proliferation_G1S-S
Caption: a total of 10,198 high quality nephron cells obtained from untransplanted (3116 cells from d**7**)  Supplementary data 7
Genes (20): CLSPN, HELLS, CENPV, MCM5, PARP1, GINS2, DUT, EMID1, TYMS, NASP, MCM7, RANBP1, GMNN, ORC6, PCNA, MCM3, MARCKSL1, CCND1, SLBP, PRKDC

Column: 41536_2022_237_MOESM14_ESM.xlsx-Heatmap_top20_genes_pod-epi-proliferation_G2M-M
Caption: a total of 10,198 high quality nephron cells obtained from untransplanted (3116 cells from d**7**)  Supplementary data 7
Genes (20): TUBA1B, HMGN2, UBE2S, MAD2L1, NUSAP1, SMC4, CENPF, CDK1, H2AX, ASPM, CCNB1, KPNA2, H2AZ1, MKI67, TOP2A, PTTG1, HMGB1, UBE2C, HMGB2, H4C3

Column: 41536_2022_237_MOESM14_ESM.xlsx-Heatmap_top20_genes_pod-epi-nephron_progenitor_cells
Caption: a total of 10,198 high quality nephron cells obtained from untransplanted (3116 cells from d**7**)  Supplementary data 7
Genes (20): APP, BEX1, PLPPR3, HNRNPA1, NR2F2, MARCKS, CRABP2, ITGA8, MEST, RBP1, NREP, CD276, CLDN11, SFRP1, LIFR, MEIS3, TPM2, LAMP5, COL2A1, DLK1

Column: 41536_2022_237_MOESM14_ESM.xlsx-Heatmap_top20_genes_pod-epi-podocyte-committed_progenitors
Caption: a total of 10,198 high quality nephron cells obtained from untransplanted (3116 cells from d**7**)  Supplementary data 7
Genes (18): CDH6, CXCL14, RHOBTB3, IFITM3, UXS1, CCDC80, MSX2, COL18A1, ARHGAP29, MSI2, NUP50, LYPD1, SERINC5, SULF1, AFAP1L2, UACA, NRP1, VAMP5

Column: 41536_2022_237_MOESM14_ESM.xlsx-Heatmap_top20_genes_pod-epi-immature_podocytes
Caption: a total of 10,198 high quality nephron cells obtained from untransplanted (3116 cells from d**7**)  Supplementary data 7
Genes (19): NPHS1, BST2, HES4, TSPAN3, HEPN1, TESC, EFNB2, CAVIN2, FRY, SQOR, OLFM3, FYN, PAPPA, FBLN2, ITIH5, IL1R1, CLDN5, NRP2, KLRB1

Column: 41536_2022_237_MOESM14_ESM.xlsx-Heatmap_top20_genes_pod-epi-early_podocytes_1
Caption: a total of 10,198 high quality nephron cells obtained from untransplanted (3116 cells from d**7**)  Supplementary data 7
Genes (20): CTSD, TSPAN8, GABARAPL2, TMBIM4, EIF3M, AIF1L, ATOX1, GPD1, TGFBR2, ATP2C1, ANXA1, TCEAL2, ARHGAP28, DLG2, PABPN1, PTN, WT1, TSPAN5, STON2, TNNT2

Column: 41536_2022_237_MOESM14_ESM.xlsx-Heatmap_top20_genes_pod-epi-early_podocytes_2
Caption: a total of 10,198 high quality nephron cells obtained from untransplanted (3116 cells from d**7**)  Supplementary data 7
Genes (20): BGN, HIPK2, TNNI1, ITGA3, F2R, CAST, TINAGL1, TSPAN2, SLC48A1, MYLK, NPNT, ALCAM, CGNL1, LEPROT, KLK6, NEBL, CCN2, SELENOP, MXRA8, NPW

Column: 41536_2022_237_MOESM14_ESM.xlsx-Heatmap_top20_genes_pod-epi-late_podocytes
Caption: a total of 10,198 high quality nephron cells obtained from untransplanted (3116 cells from d**7**)  Supplementary data 7
Genes (20): PODXL, DDN, TMSB4X, HTRA1, MAFB, S100A6, ITM2B, NTNG1, ST6GALNAC3, AIF1, PTPRO, GADD45A, MME, PLTP, PALS1, SPOCK2, CLIC5, PTH1R, NPHS2, TCF21

Column: 41536_2022_237_MOESM14_ESM.xlsx-Heatmap_top20_genes_pod-epi-late_podocytes_stress-induced
Caption: a total of 10,198 high quality nephron cells obtained from untransplanted (3116 cells from d**7**)  Supplementary data 7
Genes (18): ARHGEF3, CACYBP, HSPA1A, LTBP4, SRGAP1, DNAJB1, DUSP1, UBC, UBB, HSPB1, PTPRQ, HSPA6, JUN, NES, THSD7A, HSPH1, PPP1R15A, HSP90AA1

Column: 41536_2022_237_MOESM14_ESM.xlsx-Heatmap_top20_genes_pod-epi-hypoxic_podocytes
Caption: a total of 10,198 high quality nephron cells obtained from untransplanted (3116 cells from d**7**)  Supplementary data 7
Genes (20): KRT19, P4HA1, SLC2A1, PFKP, DDIT4, ENO1, FAM162A, NDRG1, PGK1, BNIP3, TJP1, ANGPTL4, GPI, BNIP3L, GAPDH, PGAM1, COXFA4L2, VEGFA, PLOD2, LDHA

Column: 41536_2022_237_MOESM14_ESM.xlsx-Heatmap_top20_genes_pod-epi-mesenchymal-like
Caption: a total of 10,198 high quality nephron cells obtained from untransplanted (3116 cells from d**7**)  Supplementary data 7
Genes (20): PLAT, COL4A2, AKAP12, JUNB, COL1A2, TAGLN, FJX1, COL5A2, COL1A1, COL3A1, COL4A1, DSP, OGFRL1, IGFBP3, VIM, CTSC, CFH, FN1, TIMP3, CCN1

Column: 41536_2022_237_MOESM14_ESM.xlsx-Heatmap_top20_genes_pod-epi-pretubular_aggregate_renal_vesicle
Caption: a total of 10,198 high quality nephron cells obtained from untransplanted (3116 cells from d**7**)  Supplementary data 7
Genes (20): MLF1, NRGN, WNT4, IFITM1, MGST3, QPRT, MLLT1, PAX8, CD9, NKAIN4, CETN2, CTXN1, FAH, CFAP276, TUBA1A, PCP4, CIMAP3, IGFBP7, LRRTM1, CFAP126

Column: 41536_2022_237_MOESM14_ESM.xlsx-Heatmap_top20_genes_pod-epi-proximal_tubule_1
Caption: a total of 10,198 high quality nephron cells obtained from untransplanted (3116 cells from d**7**)  Supplementary data 7
Genes (20): AKR1C3, APOA1, GPC3, CLEC18A, GNG11, CYB5A, ASS1, GCHFR, SERPINF1, ARL4C, DSEL, ACAA2, S100A10, CLU, PHGDH, SLC39A4, ATP1B1, BCAS3, PCSK1N, SMIM24

Column: 41536_2022_237_MOESM14_ESM.xlsx-Heatmap_top20_genes_pod-epi-proximal_tubule_2
Caption: a total of 10,198 high quality nephron cells obtained from untransplanted (3116 cells from d**7**)  Supplementary data 7
Genes (19): SLC3A1, TMEM176A, EPCAM, CUBN, SPP1, FTL, ANXA4, CLDN7, ALDH1A1, DAB2, PDZK1, FLRT3, MPC2, APOE, AMN, ATP6V1F, VCAN, TMEM176B, HPN

Column: 41536_2022_237_MOESM14_ESM.xlsx-Heatmap_top20_genes_pod-epi-loop_of_Henle-like
Caption: a total of 10,198 high quality nephron cells obtained from untransplanted (3116 cells from d**7**)  Supplementary data 7
Genes (19): DMKN, ERBB4, SMS, CLDN4, KLHL13, CLDN6, S100A14, CKB, DKK1, EDIL3, IRX1, BTG1, RAB25, IRX3, SOX4, ODC1, POU3F3, CD24, EPHA4

Column: 41536_2022_237_MOESM14_ESM.xlsx-Heatmap_top20_genes_pod-epi-distal_tubule_collecting_duct
Caption: a total of 10,198 high quality nephron cells obtained from untransplanted (3116 cells from d**7**)  Supplementary data 7
Genes (20): VAV3, IDH2, PODXL2, TUBB2B, SAT1, UCHL1, MECOM, TKT, HMGA1, LIMCH1, DCDC2, CYS1, DEFB1, MAL, NEFL, HOXD9, MT-ND1, CSRP2, HOXD8, WFDC2

Column: 41536_2022_237_MOESM14_ESM.xlsx-Heatmap_top20_genes_mes-proliferation_G1S-S
Caption: a total of 10,198 high quality nephron cells obtained from untransplanted (3116 cells from d**7**)  Supplementary data 7
Genes (20): RANBP1, NASP, TYMS, H1-1, GINS2, RRM2, DNMT1, MCM3, CLSPN, DUT, DEK, ORC6, PCNA, RRM1, H4C3, HELLS, ZWINT, PCLAF, USP1, MCM7

Column: 41536_2022_237_MOESM14_ESM.xlsx-Heatmap_top20_genes_mes-proliferation_G2M-M
Caption: a total of 10,198 high quality nephron cells obtained from untransplanted (3116 cells from d**7**)  Supplementary data 7
Genes (20): UBE2C, MKI67, TUBA1B, CENPE, TUBB4B, UBE2S, CCNB2, TPX2, ARL6IP1, H2AX, CDC20, ASPM, TUBA1C, KPNA2, PTTG1, NUSAP1, CENPF, HMGB2, TOP2A, CCNB1

Column: 41536_2022_237_MOESM14_ESM.xlsx-Heatmap_top20_genes_mes-fibroblasts_1
Caption: a total of 10,198 high quality nephron cells obtained from untransplanted (3116 cells from d**7**)  Supplementary data 7
Genes (18): CPED1, NR2F2, TCF21, VCAN, TGFBI, SULT1E1, COL3A1, ALX1, HMGA2, NPW, COL6A3, DCN, NREP, COL6A2, FLRT2, CLDN11, ZEB2, MOXD1

Column: 41536_2022_237_MOESM14_ESM.xlsx-Heatmap_top20_genes_mes-fibroblasts_2
Caption: a total of 10,198 high quality nephron cells obtained from untransplanted (3116 cells from d**7**)  Supplementary data 7
Genes (18): BST2, SHISA3, PLXDC2, CREB5, DLK1, MEIS2, MEIS3, CXCL12, IGFBP3, GPC6, IGFBP5, GPC3, NR2F1, SFRP1, OLFM3, SLC5A7, FST, CDH2

Column: 41536_2022_237_MOESM14_ESM.xlsx-Heatmap_top20_genes_mes-unspecified_mural_cells
Caption: a total of 10,198 high quality nephron cells obtained from untransplanted (3116 cells from d**7**)  Supplementary data 7
Genes (20): JUNB, DSP, SLC26A7, HSPB1, PLD3, SLIT3, LHFPL6, LTBP4, SOD3, COL21A1, CFH, IGSF1, SGIP1, PTPRD, HSPA5, COL1A1, PRDM6, C11orf96, COL1A2, FOS

Column: 41536_2022_237_MOESM14_ESM.xlsx-Heatmap_top20_genes_mes-pericytes_mesangial_cells
Caption: a total of 10,198 high quality nephron cells obtained from untransplanted (3116 cells from d**7**)  Supplementary data 7
Genes (20): PDGFA, EFNB2, A2M, KCNE4, TBX3, POSTN, MECOM, APOE, USP53, COXFA4L2, ALDH1A1, PDGFRB, GATA3, GNAS, TBX2, PLAT, MEF2C, EMCN, ANGPTL4, ENG

Column: 41536_2022_237_MOESM14_ESM.xlsx-Heatmap_top20_genes_mes-smooth_muscle_cells
Caption: a total of 10,198 high quality nephron cells obtained from untransplanted (3116 cells from d**7**)  Supplementary data 7
Genes (20): CALD1, KRT18, CSRP1, IGFBP7, CCN2, FN1, TPM2, ACTG2, CAVIN1, COL4A1, HTRA1, MYL9, TPM1, KRT8, ANXA2, LGALS1, ACTA2, ACTN1, TAGLN, MGP

Column: 41536_2022_237_MOESM14_ESM.xlsx-Heatmap_top20_genes_mes-mesenchymal_progenitors
Caption: a total of 10,198 high quality nephron cells obtained from untransplanted (3116 cells from d**7**)  Supplementary data 7
Genes (20): NAV3, PRRX1, MDFI, PRSS12, MAB21L2, MDK, CHD3, SIX1, SERPINF1, PRRX2, CIRBP, CTSK, CDC42EP5, CXCL14, PTH1R, KCTD12, TWIST1, CRABP2, CCND2, IGF1

Column: 41536_2022_237_MOESM14_ESM.xlsx-Heatmap_top20_genes_mes-chondrocyte-like_cells
Caption: a total of 10,198 high quality nephron cells obtained from untransplanted (3116 cells from d**7**)  Supplementary data 7
Genes (20): FIBIN, EPYC, COL9A1, RPS21, RPL18A, SFRP2, COL9A3, MATN4, CPE, CNMD, PMP22, COL9A2, RPS12, SOX6, RFLNA, RPS27A, COL11A1, MIA, COL2A1, ECRG4

Column: 41536_2022_237_MOESM14_ESM.xlsx-Heatmap_top20_genes_mes-neural_progenitors
Caption: a total of 10,198 high quality nephron cells obtained from untransplanted (3116 cells from d**7**)  Supplementary data 7
Genes (20): LY6H, PTN, TTYH1, NFIA, IGFBP2, MSX1, APCDD1, NLRP1, ZIC2, FABP7, AP1S2, RFX4, SOX2, THSD4, GPM6B, WLS, METRN, SAT1, NTRK2, LYPD1

Column: 41536_2022_237_MOESM14_ESM.xlsx-Heatmap_top20_genes_mes-neuron-like_cells
Caption: a total of 10,198 high quality nephron cells obtained from untransplanted (3116 cells from d**7**)  Supplementary data 7
Genes (19): TUBB2B, HES6, BASP1, KIF5C, TUBA1A, CKB, STMN4, RTN1, GAP43, PCSK1N, TAGLN3, SOX11, MAP1B, JPT1, PRPH, MLLT11, CD24, CRABP1, STMN2

Column: 41536_2022_237_MOESM14_ESM.xlsx-Heatmap_top20_genes_mes-melanocyte-like_cells
Caption: a total of 10,198 high quality nephron cells obtained from untransplanted (3116 cells from d**7**)  Supplementary data 7
Genes (20): CHCHD6, AIF1L, PLP1, TFAP2A, PUF60, BCAN, MITF, EDNRB, TKT, PMEL, S100A10, LMO4, PAX3, SOX10, RPS10, DNAJB1, PCSK2, ERBB3, S100B, CYBA

Column: 41536_2022_237_MOESM11_ESM.xlsx-Erythroid_progenitors-Unnamed_0; 41536_2022_237_MOESM11_ESM.xlsx-Erythroid_progenitors-gene
Caption: For scRNAseq analysis, we performed enzymatic dissociation of 9**4**  Supplementary data 4
Genes (177): SLC25A37, TTK, PRDX1, SLBP, BRCA1, KIF15, STMP1, RCL1, CDK1, ASF1A, ITPK1, PDCD4, ASPM, RRM1, SMC2, H2AZ1, DSN1, SOD1, FECH, EIF5A2, CKAP2, RBM38, RFC4, TOP2A, PTTG2, CENPS, CEP55, CIAPIN1, MRPL24, PLK1, GSTA4, UHRF1, E2F8, MRPL51, MIMS2, LARP1B, CENPF, KIF14, ANLN, SOD2, PON1, E2F1, NUSAP1, CDCA3, PRDX3, SLC10A4, TUBA1B, RFC5, CKS1B, TPX2, ARHGEF39, SMCO4, LBR, UROS, NDC80, HMMR, INCENP, TMPO, HMGB2, RFC2, PABPC1, EAF2, KNSTRN, RANGAP1, TAL1, CEP57, SLC6A13, HYLS1, METAP2, RHCE, SKP1, NDE1, ATAD2, DGUOK, PEX10, RHAG, NARF, ASNS, SMOC1, TRIM59, HBZ, HDGF, AK2, TK1, CDC25B, CENPT, CDC20, RDX, HJURP, SUSD3, ARID3A, KIF2C, MAPT, RMI2, ANP32E, CLTA, WDR76, IFT20, NMRK2, GSTO2, STEAP3, ATAD5, SMC4, CENPE, KIF11, G2E3, GKAP1, SLC4A1, MIS18BP1, GLRX5, TUBB4B, KIF23, CCNF, SKA2, NCAPD2, PCMT1, TFRC, AURKA, PBK, SNX22, HBA1, COQ9, MGST3, VRK1, SUMO3, DUT, ARHGAP11B, HBE1, NEK2, BIRC5, KIF18A, CCND3, ALAD, HPF1, RRM2, FBXO9, ABCB10, DIAPH3, MCM5, H2AZ2, SPC25, C4BPA, CCNB1, DEK, FBXO45, TUBA3E, KPNA2, CDC45, SNX5, VPS11, NUTF2, CCNA2, TFDP1, TYMS, SAP30, HMBS, BUB1B, FEN1, MTFR2, CDKN3, TMOD4, DLGAP5, SLC25A39, UROD, EPB42, KATNA1, PNRC2, TSPO2, TACC3, UBE2C, NCAPH, TUBB1, SLC25A21, DCK, PCNA, NUF2, KIF4B

Column: 41536_2022_237_MOESM11_ESM.xlsx-Red_blood_cells-gene
Caption: For scRNAseq analysis, we performed enzymatic dissociation of 9**4**  Supplementary data 4
Genes (176): CPN2, NCOA4, LARP1B, NT5DC2, CREBL2, RIPOR3, TMEM184B, PLCXD2, EPB41, JADE1, SAT1, SYNM, HAGH, ANKRD9, TSPAN32, HBZ, DYRK3, BACH1, EPAS1, PRPSAP1, RBIS, UBE2R2, BCL2L1, GPR155, CTNNBIP1, C4BPA, TSPO2, SUSD3, PIM1, KBTBD8, ARL4A, CREG1, MEMO1, HIPK1, FAM241A, DNAJB2, EPB42, RFESD, CA13, FBXO3, RHCE, SLC43A3, TCP11X2, NMRK2, R3HDM4, TMOD4, AP5M1, ARRDC2, KDM7A, NARF, KCTD20, CDKN1B, LMO2, RBM38, NFE2L2, PIGQ, CHIC2, SPTY2D1, TMT1A, GLRX, PHOSPHO1, CA2, NANS, UBR2, SLC16A10, CIAO2A, CREBRF, FOXN3, HBE1, TMEM183A, ABCB10, GPX1, GSTA4, HYCC1, SSBP3, SLC4A1, GABARAPL2, AMFR, ANK1, MAPDA, PLEKHA3, MTMR9, SELENOO, SOX6, SLC25A37, SUN1, DNAJB12, VPS25, CDC34, UBE2H, NT5C3A, NFS1, REEP1, CISH, NRBP2, GPBP1L1, DCUN1D2, TUBB1, RHBDD1, RNF4, IPMK, TAOK3, ADD2, CHMP7, OSBPL1A, CYP3A4, DNAJC1, MORC4, GPCPD1, AK2, UROD, FBXO48, SLC7A5, ATG101, SH3BGRL2, PON1, MXI1, SPTAN1, CACUL1, NEFL, VASH1, PIAS1, DDA1, HBA1, RHAG, BNIP3L, IRF2, PSMD9, SLC29A1, BSG, FRRS1, STEAP3, USP48, ITM2A, MTMR3, TMLHE, SLC30A10, DOT1L, MOB3A, TPT1, PTBP2, ING5, NBEAL1, FTH1, ACYP1, YBX3, BORCS6, MAPT, PRDM15, HEBP1, AGO2, BPGM, FXR1, KIAA1671, VEZF1, EPN3, TAL1, MINDY3, TFRC, ISCA1, NT5DC4, NRF1, AHCYL1, ITPK1, JAK2, WBP4, KATNA1, FAM124B, PCMTD1, FRYL, HDGF, KIAA0232, GAD2, SDHAF2, SLC16A1, IFI27L2

Column: 41536_2022_237_MOESM11_ESM.xlsx-Megakaryocytes-gene
Caption: For scRNAseq analysis, we performed enzymatic dissociation of 9**4**  Supplementary data 4
Genes (311): FOXG1, VAV3, H3-3B, TRPC3, MEF2C, TPMT, PNRC1, RPS11, MGAT5, GNAL, PPIH, EXOC3L1, VAPB, PTGS1, REXO1, GTF2A1, BBOX1, F13A1, DAB2IP, ILK, MYH9, BTC, ELF1, SH3TC1, TNIK, STK40, MT-ND2, MT-CO3, RAC2, RHOF, MT-ND1, CD200R1, LPIN2, SH3BGRL, SYTL2, LY75, CHMP2A, IFRD1, RAD23A, CYBA, UBL3, SMARCA2, LBH, NFKBIA, AP2A2, ACTN1, MT-ND3, RAP1B, ITGB1, GPX1, WSB2, ZNF804A, LY96, HERC1, ARHGAP45, NDUFS2, ITGA2B, LCP2, FLNB, TSPAN2, CD63, SMC3, CARMIL1, LIMD2, ZYX, CCN1, HSPA8, SLC16A3, REEP1, MT-ATP6, PTPRC, SHROOM2, GSN, ARHGEF12, AKIRIN2, ZFPM1, BCL2L10, BIRC3, TMEM223, BIK, UBE2N, IL1RAP, FLI1, INPP5B, MORC4, BIN2, NUAK1, TGFB1, HBEGF, SNX20, PFKP, RAB24, PCNT, TFB2M, RGS18, RNASEH2B, LUC7L3, HSPA2, MBNL1, SSH2, VPS13A, ALDOC, SYNE1, DENND4A, DNAJC5, EIF1, KLF10, NIFK, PHF20L1, TMSB4X, PPP1R3C, SERPINB10, HPCAL1, F2RL3, LIMS1, CSTA, PLEK, NENF, R3HDM1, PTGER4, CYP4V2, PBXIP1, STIM1, PRKD1, UBE2D2, CRELD1, ITGB3, TBXAS1, MTA1, VSIG4, MCL1, RASA3, JUND, CHMP7, NBEAL2, RSRC1, MAFK, LYN, MAL, EHD4, SERPINI1, ZRANB1, GCHFR, MPL, POLDIP3, RAB20, TARS1, LPXN, DIAPH2, ZNFX1, CKB, CALM1, GJA4, TSC22D1, MYL12A, TESC, DSTN, SUSD1, GP5, ITPKB, MT-CO2, SLC6A4, BTK, MAT2B, ABCA5, PDE3B, BOK, GDF6, RBM38, CD48, MCRIP1, PLCG2, TUBB1, CD248, WNT1, KRAS, TAL1, CDK5RAP1, HSP90AA1, NHERF1, HEXIM1, PDLIM7, BATF3, KALRN, FRMD4B, CELF1, IFI6, TFPI, SLC30A4, ACTB, EP300, UNC13D, TIMP3, LPP, DDX5, LDHA, RSRP1, PDE4D, DNASE1L3, TBXA2R, IRF1, IRF7, RAP1GAP2, RSL24D1, CNST, CNOT8, SMTN, MSN, RAPGEF2, SVIL, CAST, CCND3, CALCRL, KAT6A, ARHGAP18, ITGA2, PTBP1, HPSE, CAP1, SERPINB11, LUC7L2, GP1BB, MAPRE2, NR4A1, DBNDD2, MYCT1, TPM2, KLF13, CREBBP, TCF3, ARPC4, CDC42BPB, APLN, PPM1E, RALGAPA1, SYTL1, CST7, ITPRID2, COMMD7, SLA, PMP22, KLHL6, PDLIM1, KMT2C, RTF2, H3-5, TIMM17B, RSU1, RBPMS2, IFNAR1, ACOT8, GATA3, SUMO2, BAG3, OSBPL8, COXFA4L3, KCNMA1, HHEX, DNAJA4, GNAQ, CITED4, PIK3AP1, ANKHD1, PLCB4, PIK3CD, TLN1, ACAP1, MTCL2, PDGFB, SMAD5, ITGAV, SYNM, PHF3, MACF1, TRAF3IP3, GP9, IRAG2, ARHGAP25, ATP2A3, CLPX, YPEL5, TMEM140, B2M, SS18, FOS, HTR2A, SGK1, PIK3R6, CTSB, ITPR2, PARVB, MICALL2, DDC, ANO5, SORBS1, SLC2A14, GOLM2, FYB1, ITGA6, RNF13, RGS14, PCNP, MIA3, CREG1, RBBP6, GPATCH4, CORO1C, ARPC1B, PTAFR, TMED10, SLC18A2
